Paper: PMC7875987
Gene lists read by software from the paper's tables and supplementary files (Rummagene). Names were converted to human gene symbols, whatever the organism studied; row order is not kept.

Column: 42003_2021_1698_MOESM4_ESM.xlsx-Sheet1-Gene
Caption: To further investigate the impact of SVs on coding genes, we examined the 16.**2**  Supplementary Data 2
Genes (15): PPHLN1, RPS5, POLI, RPS19, CSK, CCZ1B, MANEA, RAB32, OTOA, CYP1A2, EDC3, GSTCD, CPLX3, BAALC, CLK3
